Gene lists read by software from the paper's tables and supplementary files (Rummagene). Names were converted to human gene symbols, whatever the organism studied; row order is not kept.

Genes (39): ACVR1B, AKT1, AKT2, ALK, AURKA, AURKB, AXL, BMPR2, BRAF, BTK, CDK2, CDK3, CDK7, CDK9, CHEK1, CHUK, COQ8A, CSF1R, CSNK1D, CSNK1G2, DCLK1, DYRK1B, EGFR, EPHA2, ERBB2, ERBB4, FGFR2, FGFR3, FLT3, GSK3B, IGF1R, IKBKB, INSR, KIT, MAPK10, MAPK3, MAPK8, MAPK9, PTK2
Column: fphar-09-00205.nxml--Target
Caption: Table **1**  Matrix of MPT0B451 screens of KINOMEscanGene symbolKIT(D816V)KIT(V559D,T670I)LKB1MAP3K4MAPKAPK2MARK3MEK1MEK2METMKNK1MKNK2MLK1p38-alphap38-betaPAK1PAK2PAK4PCTK1PDGFRAPDGFRBPDPK1PIK3C2BPIK3CAPIK3CGPIM1PIM2PIM3PKAC-alphaPLK1PLK3PLK4PRKCERAF1RETRIOK2ROCK2RSK2(Kin.Dom.1-N-terminal)SNARKSRCSRPK3TGFBR1TIE2TRKATSSK1BTYK2(JH1domain-catalytic)ULK2VEGFR2YANK3ZAP70

Genes (42): CDK16, KDR, MAP2K1, MAP2K2, MAP3K4, MAP3K9, MAPKAPK2, MARK3, MET, MKNK1, MKNK2, NTRK1, NUAK2, PAK1, PAK2, PAK4, PDGFRA, PDGFRB, PDPK1, PIK3C2B, PIK3CA, PIK3CG, PIM1, PIM2, PIM3, PLK1, PLK3, PLK4, PRKCE, RAF1, RET, RIOK2, ROCK2, SRC, SRPK3, STK11, STK32C, TEK, TGFBR1, TSSK1B, ULK2, ZAP70
Column: fphar-09-00205.nxml--Target_1

Paper: PMC5859083
